Gene lists read by software from the paper's tables and supplementary files (Rummagene). Names were converted to human gene symbols, whatever the organism studied; row order is not kept.

Genes (9): S100P, E2F1, SKP2, KRT7, S100A4, CCNA2, MCM2, TGM2, ACTL6A
Column: Table_2.docx-0-gene
Caption: Click here for additional data file

Paper: PMC8358818
